Source: Rummagene, which extracts columns of genes from supplementary tables. Genes are given as human symbols even where the study used another organism, and not in the table's order.

Genes (12): BAK1, BAX, CCL2, DGAT1, DGAT2, FAS, GAPDH, HMOX1, LIPC, NCF1, PTGES, PTGES2
Column: v1.xml-Table_1-Gene

Paper: PMC4445962
